Paper: PMC4306134
Source: Rummagene, which extracts columns of genes from supplementary tables. Genes are given as human symbols even where the study used another organism, and not in the table's order.

Column: srep08018.pdf-3-Phyllostachys_edulis; srep08018-s1.pdf-4-Unnamed_0; srep08018.nxml--Scaffold_Group_of_Phyllostachys_edulis
Caption: Supplementary InformationSupplementary information
Genes (6): PSG1 PSG2 PSG3 PSG4 PSG5 PSG6
